Paper: PMC3413352
Source: Rummagene, which extracts columns of genes from supplementary tables. Genes are given as human symbols even where the study used another organism, and not in the table's order.

Column: JCB_201202014.nxml--Biomarkers
Genes (6): CD44 CD34 ABCB5 NGFR PTPRC PROM1
